Paper: PMC8860306
Source: Rummagene, which extracts columns of genes from supplementary tables. Genes are given as human symbols even where the study used another organism, and not in the table's order.

Column: DataSheet_1.docx-1-Gene_symbol
Caption: for the further analysis. The basic clinicopathologic characteristics of the patients are shown in **Table S1**  Click here for additional data file
Genes (61): FBXO2, FBXW8, FBXO36, FBXL4, FBXL14, FBXL17, CCNF, FBXO21, FBXO32, FBXW11, FBXL19, FBXO27, FBXO46, FBXO40, FBXL6, FBXO30, FBXW7, FBXO15, FBXO8, FBXL13, LMO7, FBXL15, FBXO33, FBXL2, FBXW12, SKP2, FBXO43, FBXO11, FBXL16, FBXW9, FBXO10, FBXL7, FBXO39, FBXO24, FBXO41, FBXO4, FBXL20, FBXO22, FBXL12, FBXW2, FBXO17, FBXO9, FBXO28, FBXO3, FBXO44, FBH1, BTRC, FBXL22, FBXO25, FBXO16, FBXO5, FBXL3, FBXO31, FBXW5, FBXL8, FBXO42, FBXO7, FBXO6, FBXL18, FBXO34, FBXO38
